Gene lists read by software from the paper's tables and supplementary files (Rummagene). Names were converted to human gene symbols, whatever the organism studied; row order is not kept.

Genes (759): KCNV2, DYNLT2B, RPS27A, CFL1, SRA1, HSD17B12, RPS6, EIF3G, HMGN2, HMCES, GPATCH4, COX20, COX5A, ISOC2, RMND1, MARCKSL1, COMMD6, KIAA1143, TMED10, ZBED5, HNRNPAB, COX5B, RPL24, ABHD14A, DPH7, IER2, COX7A2, GTSF1, PIGS, GABARAPL1, TMEM256, FARSB, RPL21, OXA1L, RASD1, SUMO1, ATP5MC2, ZNF593, NSA2, NOPCHAP1, TUBB, MRPS21, MRPL14, FTL, H2BC12, SCFD1, RPS3, CD81, SIRAL1, RPL23, MRPL1, ORC6, CALM1, ITM2C, PRSS23, APRT, SLC25A3, DDIT4L, C11orf58, SPRING1, TENT5B, TMEM69, MRPL34, LSM5, MYCN, REX1BD, MIF, RPL4, PPA1, HELLS, EMC4, CDT1, RPL7L1, RPS10, LOXL2, FKBP3, NACA, VPS72, MRPL42, SDHC, PFDN2, OTOA, CHLSN, CFLAR, OST4, PDCD5, TMX2, CALM2, MRPL40, RPS9, TPRKB, RGS10, RSL1D1, AK4, UBE2T, SPTSSA, RABAC1, SRSF3, RPL18A, EIF3L, RRP36, MICOS10, RPLP0, LSM3, CIRBP, RPS15A, SNRPC, ARID5B, NPC2, NPM1, TFAM, EIF3E, ZBTB24, RPL27A, C15orf40, ZNF577, FAM162B, RNF34, RPS2, RPS28, RPL26, VASP, MRPL11, MRPL36, RBX1, NDUFB5, MRPS12, COXFA4, COL4A2, RPLP1, RPL6, BFAR, PTMA, RPA2, SHD, NBEAL1, ARPC1A, SLC29A1, SNX24, CHCHD2, ATP5MG, EMG1, MRPL16, NRBP1, BCL2L12, ST6GALNAC1, ATP5MC3, TIMM8B, RPL27, LSM4, CDK4, PDPN, SPSB2, GOSR1, PHF5A, LMO2, TPM4, ARF1, RANBP1, ERAL1, RTN2, MKRN1, FBL, CYCS, RPS4X, MRPL57, PSMC3, MRPL13, SERBP1, GPATCH2, TMEM50A, RPS21, PDLIM1, EIF3F, ELOC, MT2A, NDUFV3, RPS18, RPL13, EIF4EBP1, ENO1, NIFK, EDF1, DDOST, TRAF4, MYADM, TOMM7, DERL2, ANKRD39, TMEM147, SLC35D2, AGTRAP, MGST3, NDUFB9, SNRPF, RPL7A, NOB1, SELENOH, ATP5ME, NDUFS4, UQCRB, CTSD, PSMB5, GRWD1, NDUFA3, RBP1, COA3, ACTG1, TUBA1B, TIMM8A, RPS29, RPP30, PYCARD, MT1X, RPL36, RPL23A, ALKBH4, TMBIM6, RPS3A, CBX1, CCT4, FBLIM1, RPS14, NTPCR, YWHAB, H1-2, EIF3I, EIF4A2, UBA52, CD320, RPL41, MDH1, TMEM258, RPP14, LBH, MDH2, APEX1, NDUFB4, UCHL1, PRELID1, LSM14A, TPT1, DEK, ELOVL6, PIM2, GIP, RPS16, SLC25A6, SERF2, KRT8, MRPL32, APOE, EIF5A, RPL12, RACK1, SET, LUZP4, SEC61B, DSTN, VRK2, DYNLL1, ACTG2, TMEM179B, TOMM20, TET1, NDUFA6, TIMM17B, RPL10A, PSMA1, CENPH, LY6E, COX6B1, NDUFB7, CNPY3, COPS4, RNASEH2A, PPM1N, DCTD, ERGIC3, CZIB, NANOS3, TFAP2C, GHITM, ETV5, PRDX1, SSR4, SNRPB, PCNA, MZT2B, PFDN4, U2AF2, TCP1, EIF3K, MRPS16, ANXA6, ARHGAP1, PHAX, CD9, EIF2S1, PEBP1, SF3B6, RPS24, QPRT, MAPK1IP1L, EIF1, NANOG, H2AZ2, VPS29, RPN2, RNF114, TPM1, MRPS18A, ABHD14B, PRPF38B, COX4I1, COX7C, PGP, AKAP12, ATP5MJ, NME1, RPL9, EXOSC6, CD63, UQCR10, ISCU, SMAGP, STOML2, BRIX1, EIF6, GSTP1, RPUSD3, HNRNPA1, RPLP2, RPS12, PARK7, PFDN5, ACTB, ETHE1, DPY30, MRPS18B, GPRC5C, NDUFC1, TSPAN6, PHLDA3, ZFP42, ZNF90, PCSK1N, YWHAQ, AUP1, DYNLRB1, RPL32, TXNDC9, NDUFAB1, GPX1, COPS5, RSU1, PCMT1, MLEC, MTHFD1, FBXO5, IMPA2, POU5F1, UTF1, SDCBP, POLR3K, RPRM, RPA3, GLIPR2, RBM8A, ANP32E, CCNB1IP1, RPL29, ATP5PO, TCL1B, RPL30, CTSL, NDUFV2, MRPL41, UBE2D2, RPS26, CXXC1, SUMF2, KANSL2, PFN1, PPP1R14C, CCPG1, ZNF682, H4C3, BAX, HMGB2, ADSL, RPS19, RPL31, RHOC, SRPRB, TKT, SRSF9, WDR1, DAP3, HNRNPK, MYL6, TOR3A, TMEM101, FRAT2, RPL19, AEN, YWHAE, NT5C3B, ARL6IP1, EMC6, TMSB4X, ARPP19, ARLN, RAB3B, PPIB, HAX1, TRAPPC2L, PRDX4, ITGB1, BUD23, RPL37A, CLTA, LMAN2, PHB1, SSBP1, RPL13A, SF3A3, LDHB, NENF, THY1, EIF4A1, ELP6, LSM2, RPL3, SCGB3A2, TIPIN, RPS4Y1, PIGP, RPL37, BTF3, APOC1, HSPD1, CLSPN, SOX17, HINT1, NSMCE1, CD59, ATG10, PLBD1, UQCC4, RAMP2, CTSB, SKA2, SOD1, EIF2S2, NMRAL1, SNRPD3, ERP29, RPL7, RPL5, KXD1, EIF2S3, EIF3A, ILF2, UPP1, NFU1, ECI1, MTMR14, HMGN1, LAPTM4B, HIGD2A, OLA1, RAN, PPIG, HSD17B10, USP39, PSMB2, CYC1, GAPDH, RPS7, GOLM1, AURKAIP1, ZNF134, SHISA5, PSMB1, TOMM22, SEC11A, RPS20, SNF8, MRPL55, CSTB, UBE2N, UPF3B, IFT27, PACC1, TBCB, NDUFA11, DENR, ATP5PB, UQCRH, MYBL2, RPS15, CDC37, SIVA1, EMC10, ID4, AGA, COX6A1, PPT1, EPB41L4A, NDUFB1, RWDD1, TXN, TMEM134, TNNT1, ATG5, NDUFAF3, EIF3M, RPL17, ATP5F1A, DSN1, TMED9, ATP5MC1, TUFT1, TMEM14B, EEF1E1, SNRPD2, SFR1, RPL22, GLRX, CAPG, COA8, CERS5, BOLA3, RNPEP, MMP24OS, L1TD1, SNRPG, GINS2, TIMM13, SAP18, RBM3, SNRPD1, ARPC3, TAF10, MDK, SUMO2, PYY, GPN1, TXNDC12, RPL35, RPL36AL, HNRNPF, NUBP2, BAMBI, CFAP251, MSH2, POLR1C, OAZ1, SUCLG2, DDX39A, SLC25A5, BRK1, COMMD9, COA7, UXT, RPL28, HACD3, ATP5MF, DBP, RPL34, RPL35A, MRPL15, C19orf53, ARF4, TMEM170A, STOM, PPDPF, TRIP4, SRM, TPI1, TCEA1, RTN3, MESD, MZT2A, PRODH, SMIM30, RPL38, TPM2, PSMB4, RPS23, HSPBP1, CALR, NDUFS5, TMED4, HSPE1, AGL, RAB8A, RPL11, SPINK2, RNASEH2C, SAE1, P4HB, PRXL2A, UBE2S, KDELR2, SNX3, CCDC137, EEF2, SNX27, DNAJA3, NUCLEOLIN, EBPL, HSPA5, EIF3D, UNG, SCG5, DPPA4, PSMA3, TIMM10B, CNIH4, ZRANB2, TMEM33, PNKD, RPL15, RPN1, NDUFB3, JPT1, RPSA2, MDM2, NPM3, SNRPE, ABT1, RPS8, LPCAT3, RPS25, S100A10, ERP44, IER5, RRP9, HAUS1, RPS5, ASRGL1, EIF4A3, PLTP, ACAD8, SLC25A11, RPL10, SLC66A3, CCT3, HIKESHI, H3-3A, PSMB6, YIPF3, MRPS30, CNBP, BRI3, RPS27, FAU, STMN1, SOX15, EIF3H, TPM3, SLC35B4, COX8A, ERH, MRPL22, BST1, ETV4, SDF2L1, ATP5F1B, POLR1D, CMC1, NOP10, NDUFB2, AP2M1, GTF3C6, FBLN5, MRPL18, HNRNPC, PHLDA2, PHB2, VDAC3, MRPS26, URM1, LAPTM4A, DAD1, CEBPZOS, COX6C, GPHA2, PDHB, RPL39, SNU13, AZIN1, ZMAT2, NDUFAF4, MMP2, SLIRP, DTYMK, COX14, EI24, CARHSP1, CABYR, CSNK1A1, ZCRB1, CHEK1, MTHFD2, PBDC1, UBE2L3, POLR2D, SERPING1, FKBP1A, RPL18, SURF1, RPS11, SNAPIN, EARS2, DNAJC9, CDX1, PNO1, CAP1, CIAPIN1, DEPP1, TRIAP1, C1QBP, BSG, EEF1B2, RPSA, SAR1A, RPL14, DCXR, PSORS1C2, RPS13, TMEM183A, GGCT, NDUFC2, ALPL, CAPZB, LAMTOR2, PSME2, TCL1A, LITAF, SUSD2, POLR2L, SFRP2, MRPL20, ATP6V1G1, PSMD4, NDUFB11, COA4, H1-10, EEF1A1, PPP1CA, RPL36A, PLGRKT, NUDT5, TUBA1C, RPL8, RRP7A
Column: NIHMS1520903-supplement-3.xlsx-PGCL_DEG-Differentially_expressed_genes_in_the_PGCL_subset_relative_to_all_other_neonatal_germ_cell_clusters
Caption: (Kossack et al., 2013) labeled cells in all 4 clusters (Figure S1B), as expected. **Table S2**

Genes (912): ATP6V1E1, SEC31A, TXNDC9, FH, CHIC2, POLR2I, SLC41A3, POLR2J, TUFM, SCT, ELOC, EIF1, SSB, TFDP3, NDN, MEIS2, SNRPA, PGK1, ARMC1, SUMO1, ILF2, PSMC5, LAMTOR5, MTX2, ADAD1, COMMD5, DPEP3, SPG21, ERCC3, GUK1, TDRP, ESCO1, RALY, ATP5MJ, MIIP, CDC23, GGH, ZFYVE16, AP1AR, EIF3L, SPINK2, ATP6V1B2, MPC2, GINM1, RAD23A, PSMD12, YBX1, WDR43, MRNIP, LRRFIP2, MCM3, HSF2, FOXC1, TRIM37, MFF, MRPL28, DMRT1, WASF1, PAGE5, RAB18, SNRPG, KCMF1, GRN, BAIAP2L1, TOMM70, TUBG1, PLIN2, TBPL1, DTD1, APPBP2, PRMT1, XRCC6, VRK3, MRPL46, SERINC2, GABARAPL2, PARK7, SECISBP2, GPS1, TIMMDC1, HOXB8, APLP1, CBR4, POLB, ATP5PB, NDUFB6, MTPN, PSMD6, CIBAR1, CENPH, RBM14, KLHL35, PTTG1, KATNA1, KLHL23, ALDOA, TUBB6, MYL12B, PLD3, BCCIP, KIF22, PSMD11, GYG1, PSMD4, UBE2A, TRAP1, SUV39H2, UBXN1, COQ8A, PDCD2, PSMG1, SELENOP, BRDT, GLRX5, FMR1NB, ALG3, NDUFAF5, CIAPIN1, FLAD1, CCNI, ZC3H14, DCAF4L1, THRAP3, ATP5MC3, CCNO, SKIC8, CBX3, METTL21A, MAEL, VRK1, COMMD3, RPS11, GTF2B, ELF2, POLR2A, TRMT112, PCOLCE2, PFDN4, C11orf58, SOD1, ELP2, C1QTNF4, ATG3, RBP4, PAFAH1B3, PSMB7, RNPS1, RNF187, DCTN3, ADSS2, SLC9A8, BCL2L13, DCUN1D5, GTF2F1, RBM42, CNN1, SMC2, TBX3, TXNL1, RPS16, POLR2L, YIF1A, MAGEA4, LMO4, UTP18, CRBN, SRP14, COX7A2L, DSTN, ACP1, ORC3, HSP90AB1, SBNO1, GTF2A2, H2AC1, AZI2, ACO2, BCAP29, HNRNPDL, ANXA5, LSM4, DTX2, ERI1, ADRM1, HSPA8, UBXN4, CREM, LRWD1, ID2, SRSF12, UTP4, ARL5A, RHOA, UBA2, FST, JOSD2, H4C3, GMPS, PDCD2L, TMCO1, CFAP68, PHPT1, RPL10L, TMEM167B, CSE1L, UBE2Q1, RAMAC, HCFC1R1, PTCD3, PSMB1, IMPACT, BORCS7, ANXA2, GET3, GNAQ, B9D1, HMGB3, ABHD10, NDUFB2, GTF2H5, EEF2, NMU, MALT1, TAF12, C19orf84, COMMD1, RPS5, RPL18, AIMP1, POLR3C, PACRGL, SUCLG1, CNOT3, EIF3G, PMS1, DNAJB9, LIN7B, CALHM6, RNF167, SAMD11, POLE3, CTAG2, DYNC2I2, TSG101, FANCF, HYLS1, CDK11B, MRPS18A, NHERF2, UQCC2, PRKRIP1, ETFA, RPS12, RPLP0, TAX1BP1, HOXB4, RSL24D1, ETFB, AP3S1, RPL19, SSNA1, HSF2BP, EIF5, CDC37, VBP1, SRSF9, EIF3F, SPESP1, RMC1, NUP88, DYNC1LI1, C12orf57, VAMP2, MRPL2, RAB4B, EMC3, TEX30, ATIC, SEC61G, PGM3, AARS1, MRPS15, CCPG1, MAGEB2, CCNB1, PLEKHA3, RPS21, METTL5, GLUL, STX18, PAGE2B, VDAC3, TMEM183A, STK31, GRSF1, KLHDC2, ESX1, CDC123, ZC3H6, RPS19, CDKN3, AAAS, GPX4, KIF11, DHPS, POLR3D, CIAO2B, BUD23, GLRX3, WFDC2, COQ6, TMEM14C, ANAPC5, BAIAP2, TNPO1, DCTPP1, WDR45B, SMC1B, PARP1, PTOV1, CCT5, SNRPE, ERI3, TMEM9B, GNAI3, PIK3C3, CHN1, REC8, ID1, NUDT21, NIPA2, CIB1, MAST2, PSMD10, FAM178B, HDDC2, EXOC2, GON4L, PDLIM4, NUP153, DCTN2, BUB3, CCDC112, NOP53, DPM1, NXT2, MAX, SVBP, OTUB1, BTF3, PODXL2, OAZ2, C6orf62, NBN, USO1, ZNF444, PSMG2, TUBGCP2, SURF1, NAE1, UIMC1, TRMT10C, ARPC4, SNAPC1, TMEM98, FBXO7, RBM46, ZFAND6, AIP, MAGEB1, NKX6-2, KCTD13, OST4, SETD6, IFI16, NABP2, ATP5F1A, GPBP1, RNF7, KRT10, PSMD2, TFAP2A, PRR19, CHCHD3, MRPL3, NUDC, RAP1B, MPHOSPH10, ATXN10, SNX6, RARS1, EIF1B, DLX5, FBXO15, DMTF1, RIOK1, DPPA2, JKAMP, GTF2E2, TOMM34, AP2M1, SART1, FAM204A, IK, LIPT2, PTS, DNAJA2, MLF1, C1QBP, PDCL3, RRP9, UBE2I, SKP1, KPNA2, TPRKB, PSMD13, STOML2, COPRS, ECHS1, EIF4E, PPP4C, TFIP11, TSGA10, AAR2, ATP5MF, NELFE, TMEM219, TCEA1, MRPL39, SMS, S100A11, KARS1, NUCB2, NDUFAF8, SGO1, CIZ1, SH3GLB1, SMARCA4, GET1, YAF2, HNRNPF, PWP1, CDC34, ZNF582, COA5, PPP1R7, KDM1A, ZNF428, MAPK6, SELENOW, SF3A2, NTHL1, STAMBP, TWF2, RABIF, ABCF1, SNX3, XRCC5, FKBP8, RPL39L, IQCB1, CRIP2, GTF3A, RHOXF1, SEC22C, SPCS1, AKR1B1, PRDX1, CREBRF, SUB1, PAGE2, PMAIP1, FOXR1, CHCHD2, PRRC2C, ME2, ALKAL2, RCN2, HAGH, ALKBH7, TBCB, TOP2A, MEA1, CTDNEP1, ACTR10, KRT18, PAGE1, PSMA3, SSBP4, SF3B4, TECR, SERPINE2, TALDO1, FANK1, HERC1, CDC5L, HPRT1, ALAS1, MTRES1, FKBP1A, FTH1, HMGA1, MAP1LC3B, SNRNP40, RANBP3, RNF126, EBNA1BP2, SSBP3, PSMD8, ZCWPW1, COPS3, BBLN, ZFAND2B, NLRP7, DCAF13, PUF60, MRPS23, RPF2, VPS25, DTNB, TSACC, KRR1, FKBP4, COPB1, TAF9, TPGS2, LSM7, POMP, HSP90AA1, RFXANK, AATF, CFAP36, DLK1, RPSA, NUP93, SMARCB1, PARP11, SMAP1, PSIP1, MTFR1L, CTSH, RFC3, VTI1B, CFAP97, COX4I1, PDIA4, ZC2HC1A, RPL38, CDK2AP2, CCT4, RNASEH1, RTCB, PABPC1, SPCS2, UBB, ATP6V1C1, SNU13, LYPLA1, NOL10, TRAPPC6A, GTSF1, MAP7D2, UCHL1, RPL3, UBE2F, RAD51C, OSTF1, INCA1, EEF1B2, HELZ, MAGEC2, CHRNA5, MEAF6, PPCS, IRAK1BP1, SRRM1, NUP50, H3-3A, FABP5, LCA5L, AKIRIN2, COPS8, FLYWCH2, FIBP, PPP2R3C, TATDN1, UBE2E3, BCAP31, WASHC3, XTBD1, RALGAPA1, LZIC, APOO, PSMG4, UBE2E2, ABHD12, ID3, PENK, SRPK1, PMPCB, PSMD14, LSM3, ACTR6, XAB2, TFDP2, NELFCD, PRRC1, DIPK2A, CTTNBP2, CNBP, NDUFAF6, MRPL33, FHIP2A, STX8, RAC1, ANXA11, RAB5C, HROB, CKS2, TUBB4B, LSM2, CASP7, FHL1, RNF114, SMYD2, DMAC1, PIGV, HSBP1, NT5DC1, ZNF581, RNF146, MRPL47, CNPPD1, UBL5, UBA52, BRI3, PHF23, LCMT1, NDUFAF4, GRB2, NETO2, OOEP, MORN2, CTSZ, UBE2E1, CDK7, FIP1L1, LIPT1, RACK1, MAD2L2, TMEM50B, TUBA1B, DDX25, EIF6, DNAJA1, CLPP, SSBP1, TOP1MT, GPN3, SPATA33, ST13, QDPR, CCDC92, ARL13B, CYC1, DAPK1, MRPS22, NOL7, EIF3M, PTGES2, UBE2D3, MRPL37, C6orf136, INTS12, FHL2, PHF5A, LEPROTL1, VCX, DMRTB1, CCND1, ACTL8, REXO2, CHMP7, TULP3, EXOSC9, KRCC1, ANKRD37, SLU7, IPO11, PPP1R10, HOXA4, RAB32, CCT8, CCT7, ECSIT, SCOC, DGUOK, NPTX2, FUBP1, MYG1, CSRP2, PHLDA1, SCO2, HDLBP, SLAIN2, SCCPDH, NSUN5, AURKC, FGF9, SRM, TKTL1, PRIM1, PAPOLA, CD2BP2, C8orf82, ZNF844, PTGES3, MGMT, ERH, PPM1G, E2F6, PPA1, CSNK2B, HENMT1, AP1S1, SNAP29, ATP6V1D, SRI, LIAS, GSK3B, FAM174C, ZNF580, BIN1, ATP2B1, UBE2S, CMAS, ATP5F1E, TRMT6, PPAN, FOXRED1, REC114, PIGT, SRP54, NDUFS3, BNIP3, RUVBL1, RMDN1, ASNS, PFDN5, SCAMP2, TSFM, HEBP2, EIF2B3, SMYD3, PKM, EMC4, MTIF3, PUM3, SHARPIN, ELOB, CNOT4, STAM2, LY6K, SURF2, MYCBP, GNAL, MTCH2, ERICH1, CHMP2B, TMEM230, ENO1, PRDX5, PPP2CA, UBC, SFT2D1, AGFG1, ZNHIT2, RPN2, AMZ2, SAMM50, GAPDH, RPSA2, GSTZ1, VCX3A, STXBP2, RAE1, UXS1, DMD, CHMP2A, NACA, RNF149, ZNF236, PARL, DNAJC15, WDR18, HDAC2, MAGEA3, NINJ1, KIF18A, UQCRC2, GCNT2, CMTM7, PLRG1, KPNB1, MYOM2, ANAPC7, ASNSD1, HDGFL1, YPEL5, ATXN3, FEN1, NAA38, ACTG1, HACL1, ALKBH2, NEDD8, PCBP2, ACTL6A, CCT2, YWHAB, PPDPF, RNF138, HSPA4, HOXC9, UROS, ZNF414, STX7, DMAC2L, MED4, EIF3H, PSMF1, EXOSC7, GHITM, SIX1, ANAPC15, ATP1B3, SPOP, C1orf146, DPYSL2, GTF2F2, RNF40, TXLNG, RPL18A, THUMPD3, NFKB1, PRELID1, PTRHD1, OSBPL8, RPL32, MORF4L1, DNAJB6, SPATS2, MCRS1, PLPP1, ELMO2, MAGOHB, ATP6V1G1, DDX20, MIS18BP1, BUD31, ACADM, CCDC172, RPS27, ZUP1, IMPDH2, MCUR1, BUB1, INTS11, SDAD1, NOC4L, HINT2, GTPBP4, HAUS8, SAP18, SPAG9, WDR77, UBXN2B, PPP1R14B, RAN, MRPS11, NUDT1, MED10, VCF1, NUDT14, RAB2A, DPCD, COX5A, IDH3B, GLOD4, MRPL13, MKKS, VAMP3, CCDC12, NRBF2, EXOSC8, PGAM1, VAPB, CACYBP, COPE, ERRFI1, CDK5RAP2, KIF3A, ATOX1, UFM1, YBX3, BNIP3L, SLC25A3, HBP1, MRPL27, CCNH, AHCY, PTPN12
Column: NIHMS1520903-supplement-3.xlsx-PreSPG1_DEG-Differentially_expressed_genes_in_the_PreSPG1_subset_relative_to_all_other_neonatal_germ_cell_clusters
Caption: (Kossack et al., 2013) labeled cells in all 4 clusters (Figure S1B), as expected. **Table S2**

Genes (419): LRRIQ1, ECPAS, AFG3L2, MAP3K20, RNF19A, AKAP9, SERPINA5, JUND, ZC3H11A, CCDC34, AHI1, FAM53C, CKB, RHOBTB3, RTN4, NR3C1, SLC12A2, USP47, PDS5A, PCMTD1, EIF5B, GOLGA4, FUS, PRPF8, ZMYND8, MSL1, USP11, GTF2I, PKN1, TRIP12, SNRNP200, HNRNPH1, GOLIM4, RIF1, ELAVL2, TJP2, BMPR1B, MDM4, TBC1D5, TLE4, MIDEAS, STIM2, RSRC1, VCP, CHD7, ZCCHC2, SON, WSB1, BRAT1, PEG3, OFD1, USP22, CREBBP, STK31, ENDOV, FGFR1OP2, BAZ1A, ITPRID2, PPP1R14A, DNAJA4, DYNC1H1, ZFAND5, MT-ND2, IGFBP7, CALD1, IFI27L1, SPTAN1, TDRD6, EID1, PTPRF, UBTF, FOSB, TTC3, RGMA, MT-CYB, CELF1, NFYB, COG6, DDX17, NUMA1, VIM, BEX3, TIMP2, ITGA6, UPF2, KTN1, KDM2A, CSAD, PRRC2B, ARHGAP5, RHOB, SMARCA1, USP7, ELP1, PLA2G12A, PI4KB, A2M, SIPA1L1, RAD21, CCDC186, ARFGEF1, PARD3, DYNC2I1, PHF20L1, PIK3R3, PPP6R3, CCM2, NEIL2, UBE3A, SAMD4B, TTLL7, MCL1, EXOC1, PRNP, RAB13, MBD6, JADE1, USP34, JARID2, FBXO11, KMT2B, ARID3B, MAP1B, IFRD1, MT-ND5, WNK1, EPS15, CITED1, MAP4K4, POMC, MTMR9, INHA, VCX3B, PCLO, MTDH, HDAC5, TNRC6A, LARP4, BRD10, WRNIP1, UBE2Z, ANKRD11, RNASE1, HSPA1A, MT-CO3, NAB1, MACF1, ISYNA1, DGKD, PALS1, NUP58, MTMR3, PIP4P1, SRGAP1, KMT2C, CDC14B, KDM2B, USP31, NBPF10, ZNF516, RB1CC1, KLF6, ATF7IP2, CAPRIN2, TSC2, KLC1, SMC6, CUL4A, TUG1, RYK, RRBP1, MT-ATP6, PHF21A, CD99, SVIP, POU2F1, HSPA1B, MT-ND4, LSR, SAT2, CEP85L, UHMK1, OBSL1, SMARCAD1, ANKRD17, PIWIL2, TSPYL2, JUN, BEX1, NUP188, ZBTB43, EIF4G1, ZFHX3, DUSP22, C21orf91, FBXO21, TEX15, ROCK1, NEK9, TNRC6B, SETD5, NEMF, KPNA4, ITSN2, FZD3, TSPYL1, RANBP2, GATAD2A, NREP, PRKAG2, KAT2A, MACO1, CUL3, HOXA7, GNL1, OBI1, CLDN11, TMSB10, FAM53B, MT-CO1, KIF1B, MFHAS1, APOA1, LUC7L3, YME1L1, N4BP2L2, NSD1, SYNE2, FDXR, RBBP7, KANSL1, EWSR1, PIM3, WAC, GSTA1, MXD4, KAT8, XPNPEP1, ANKRD27, SSX2IP, FAM168B, STXBP3, TTC14, SPTBN1, REV3L, GPC1, GAS6, NBR1, PRMT2, CLTC, TCAF1, MCM4, GXYLT1, PJA2, VGLL4, AMH, G6PD, NKTR, AP2A1, YLPM1, CNOT1, IRF2BPL, FBXW7, CAND1, ZNF292, OGA, UBR5, BLTP1, CLASP1, ENAH, TSPYL5, MT-ND6, USP9X, GADD45G, MADD, MTR, PDS5B, KAT6B, PHF3, TBL1XR1, DST, MPRIP, WWP1, CCDC85B, SPPL3, FGFR3, ZBTB44, PHC1, PRPF6, USP42, PNISR, BRWD1, QKI, RANBP17, NFATC3, RASAL2, FLNB, TCF4, MAP3K2, AP3D1, ATG4B, SPARC, HPS4, RANBP9, SF3B1, POGZ, PHF13, TOPAZ1, NHLRC3, PDCD4, PABPN1, HNRNPU, GOLGA8A, PACS2, S100A13, CTTN, EGR1, MT-ND1, KMT2A, BBX, ANKRD12, CAMSAP1, ZFTRAF1, KMT2E, SREK1, TSC22D1, COL1A2, AGAP1, CSNK2A2, PTGDS, TBL1X, BIRC6, ZMYM2, NBPF1, AGAP3, ASAP1, GAK, COASY, DNAJC21, TOPORS, PRRC2A, TCEAL9, OTUD4, MEX3C, RBBP6, DYRK1A, C5orf24, MED13L, GOLGA8B, KIF5B, TCF3, SEC61A1, SGPL1, TMEM87A, KCTD2, STK24, CCDC88A, RIC3, ARID4B, JMJD1C, ACTR2, EFTUD2, UBA1, CLU, SETX, CBL, NT5DC2, EPB41L5, MT-ND4L, STT3B, HP1BP3, TEAD1, TUT4, ZBTB20, PTBP3, CHD8, TANC2, SERPINF1, ASH1L, SLK, PPP1R12A, SIK3, MAP2K7, B2M, GSE1, GIGYF1, CHD1, MT-ATP8, AKAP13, ATP1A1, ASPM, ADD1, ZNF148, FBH1, HECTD1, ADNP, ARHGAP35, CLOCK, SYMPK, TBCD, ATRX, KAT6A, CHERP, LGALS1, SUPT5H, EP400, IFITM3, ATMIN, EFCAB14, CHD4, TAF3, STK11, TRAPPC10, MT-CO2, GATM, MT-ND3, SLC25A36, BRD3, SUGP2
Column: NIHMS1520903-supplement-3.xlsx-PreSPG2_DEG-Differentially_expressed_genes_in_the_PreSPG2_subset_relative_to_all_other_neonatal_germ_cell_clusters
Caption: (Kossack et al., 2013) labeled cells in all 4 clusters (Figure S1B), as expected. **Table S2**

Genes (535): RIMS1, HINT1, TKT, RPS24, FAM162A, DNAJA4, APPL1, DLGAP4, RAD23A, INCA1, TMEM39B, DCAF12, HSPB1, PLPPR5, NRBP1, DUSP5, FNDC4, MMP11, ALKAL2, CXADR, DNAJB6, ODC1, ATIC, INSIG1, TSPAN4, RGS14, MIF4GD, PARVB, DEGS2, HMGA1, DDX5, AP2A1, NOP53, TDRD5, DEAF1, ELOF1, PODXL2, CD47, PIGH, CHMP2B, PPP2R1A, CNN1, RNF149, CDC34, HOXB7, BMPR1B, RPS6, C1orf115, PRR5, OBSL1, EAPP, HSPH1, MAGEC2, PIWIL2, GNAS, AATF, HABP4, ANKRD12, PLPPR3, BAG3, CTHRC1, ZNF428, HACD4, RPS23, USP11, TANC2, GSTM3, TMEM9B, RPL37, NEIL2, RPL38, DPYSL2, ID4, PDLIM4, ZNF787, ERCC3, NDUFV1, CHPT1, RAB38, PLPP2, ATG101, OSER1, ALDOA, B3GAT3, RFK, PLEKHH3, AKR1A1, RPLP0, HYAL2, SDR16C5, C1QBP, ASNS, EIF1B, TSC22D1, PGF, TNIP2, NES, GGACT, TATDN1, ROM1, DCAF4L1, KCNH2, GPN3, MYOM2, MFHAS1, CCT2, REEP6, ELAVL1, DUSP9, TRAF7, TESK1, ST3GAL4, PTOV1, RALY, PHGDH, PALLD, NKX6-2, KMT2B, ROPN1L, MAPK8IP1, RPL34, MXD4, RPL12, PAGE5, SUPT5H, HEY2, RFNG, YPEL3, PAK4, CALHM6, LRRC42, DENND6B, SRRT, ATP5F1A, ALDH3A1, SESN2, AZU1, PPP1R3F, RAB6B, MRGBP, DMAP1, NBL1, HOPX, DSTN, RPL29, RPL18, HAGH, SERPINB6, POLRMT, RHOBTB3, CRIP2, BAG6, EPB41L3, SP5, ZFPM1, FAM222A, RPL35A, SELENOM, MYL12B, RPS10, RBP4, CELF4, RPS2, MIIP, TUBB, SMARCD2, TCF3, MAPK3, ST13, SMARCD3, IFITM2, KDM2B, VAMP2, ENHO, DGAT2, UTF1, TESC, PRKAG2, C15orf61, BLVRA, UROS, EXOSC9, GALNS, STK31, S100A11, SHKBP1, SF3B2, KANSL1, CCDC112, EIF1, SFMBT1, PLEKHA3, C19orf84, MFF, IDH2, SAFB2, PRPF6, DNAJC1, SLTM, BNIP3, RPS4X, PHC2, CENPV, EIF3H, ANXA5, PSMD14, SLX9, RBFOX2, ID1, A2M, RPL31, CEP85L, OBI1, BAIAP2, MRPS6, HES4, PSMD2, UPP1, NUDT14, CCDC172, TEX12, RBM25, RBFOX3, CHTF8, PPM1J, IRX2, EMD, EEF1B2, CITED4, PKM, NOTUM, MACROD1, RPL8, DYRK4, CITED1, POLR3C, HDAC2, PKN1, DES, ATP1B1, MSRA, ZFAND3, TOP1MT, ALG3, DND1, FRG1, HTATIP2, TWIST1, CD55, NKAPL, RPS21, TUBA1A, INPP5K, FASTK, RPL22L1, RPS16, AHCY, SOX17, PFDN5, ZCCHC10, AP1AR, FIP1L1, DPPA2, BLMH, EIF3M, YBX3, UBXN6, PVALB, RPS12, RPS5, MCRS1, FST, OPTN, SLC41A3, CERS1, ACAP3, RPL27, DRC7, FOXP1, KCNQ2, LCA5, ASPSCR1, CAMK2B, EMC3, KRT18, GNL1, GAN, ATP6V0D1, COXFA4L3, WASF1, CDK17, NMU, CHEK2, VIM, CIRSR, SF3B4, HNRNPH2, KRT8, LIN7B, HPF1, FNDC10, BIN1, ARHGDIG, SIX1, RABGGTA, PPP1R36, RPL26, GPR137, TSPAN13, RPL19, EMX1, B3GALT6, RPL5, KLHL23, PEDS1, WNT3, RRBP1, VIPR2, LRRFIP2, TLK1, AKT1S1, RYR1, SLC52A2, SAMM50, BFSP1, SERPINI1, MAGEB16, CHD5, PDCL3, HLA-A, GUK1, RSL24D1, RAMP1, TDRD6, BRD2, PABPC1, SUSD4, NHERF2, POU3F1, LMO4, NRG2, MED27, ID2, KLHL35, AKR1B1, SCARB2, KLC3, SLC25A22, UBA52, YBX1, SYCP1, NR3C1, GNB2, SPI1, KCTD13, ANKRD37, HENMT1, PTRHD1, FMR1, AKIRIN2, FOXD1, TIMMDC1, WDR5, JUND, SCAMP2, GKAP1, LZTS2, RAC3, DYRK1A, ANXA7, SUMO3, BBLN, MORC1, DDX43, PMEPA1, WTIP, ACTR8, SPO11, ASCC1, TPT1, HCFC1R1, FBXW5, DENND2C, TXNRD1, COPS4, RBCK1, GPI, MAP2K7, NFKBIA, FSD1, AHSA1, UBTD1, CBARP, ECHS1, SPOCD1, GAL, CD81, DTNBP1, XAB2, HSF2, OXT, ARL3, UHMK1, SF3A2, MT3, ANXA11, TDP2, RPL24, RHOC, MAP2K2, FAIM2, RPL13A, BNIP3L, ACADM, CIB1, RAB3IP, MROH6, PALM3, SSRP1, AIG1, EIF3L, RPL23A, CPVL, PLD3, RPL32, RPL4, THRA, CPEB1, RNF214, CCDC106, KAT8, NOC4L, DNAJB1, RGMA, GPX3, GABRB3, ELOVL4, C18orf21, RNF138, NRG1, STRN4, NELFE, TOMM34, TECR, GYG1, RPL11, PSMF1, SIGIRR, CIB2, RPL35, THYN1, IDH3G, NR2F1, TSPAN33, ZFTRAF1, SLC1A6, AGGF1, B4GALT2, C1QTNF4, CXCL14, RPL36AL, RASGEF1A, PIWIL4, EGR4, MACROH2A2, PMAIP1, STK24, CCNI, RNASET2, SRGAP1, SAMD11, SMARCB1, YJU2, CSNK1E, WIPF3, TMEM123, MRPL36, CNOT3, SH2B2, SLC66A2, CCT7, LMO7, FGFR3, BTF3, LANCL2, TMEM63B, ADRM1, NMB, ISL1, DCTN6, SLC25A1, MSL3, SURF2, BBX, RPL39, RPL3, RPL14, COTL1, HOXC9, SCT, TOLLIP, SMIM19, RNH1, MRPL37, SERPINE2, BAG1, FKBP8, UBE2N, AGAP3, CIBAR1, METTL5, PCSK1N, MIDEAS, CSNK2A1, CHN1, CHD7, FOXP4, UBA1, APBB1, SNAPC2, RPL37A, ZBTB43, HEBP2, BCAP31, LSR, MAGEB2, RACK1, REEP2, SH3GLB2, CSRP2, ALKBH5, RPS27, CLTB, PDCD7, SPHK1
Column: NIHMS1520903-supplement-3.xlsx-SSC1_DEG-Differentially_expressed_genes_in_the_SSC-1_subset_relative_to_all_other_adult_SPG_subsets
Caption: (Kossack et al., 2013) labeled cells in all 4 clusters (Figure S1B), as expected. **Table S2**

Genes (180): NDUFA2, COX6A1, KLF6, ZNF106, ID4, ALDOA, BAZ1A, ID2, GHITM, ELOB, MRPL36, NKX6-2, TMBIM6, VDAC2, NEK1, TAF10, NPW, SH3GLB1, IRF2BPL, C1QBP, ID1, S100A10, NFKBIA, CPVL, BRI3, OSBPL8, IMPACT, H2AJ, RRAGD, PCSK1N, H1-3, RPS19BP1, MTPN, TMEM183A, POMP, CD164, IFT88, ITGB1, A2M, SRP14, FKBP2, MYL12A, CBARP, TRAPPC2L, CHD7, CCNI, SKAP2, ACTG1, HES4, ARL5A, SLC25A39, CEBPD, GPR27, FKBP1A, ZCRB1, KDM7A, LYPLA1, PRDX5, PARP1, DDT, HLA-A, NICOL1, NDUFA1, HRAS, PRDX1, TXNL1, ENO3, PSMB2, HMGA1, PRELID3B, KCNQ2, FTL, RAC1, SPINK2, IRX2, RBP4, MAP1LC3B, GNAS, TUSC2, GOLIM4, ARHGDIG, ATP1B1, CCNY, HSP90AA1, GPX4, ARLN, HTATIP2, KRT10, CST3, ZFP36L2, PLPPR3, ADSS2, TRMT112, WFDC2, S100A11, PSMD2, PPP1R35, ROCK1, FTH1, ARHGAP29, POLRMT, IER5L, FBXW7, TOPAZ1, C12orf57, NME1, SIX1, CSTB, TMSB4X, SPRY1, GSTP1, AIMP1, PFN1, FMR1NB, LAMTOR5, PYURF, FGFR3, GABARAPL2, COX5B, KDM2B, MRPL23, OXT, OST4, CRIP2, PAPOLA, ELAVL2, SERPINE2, COMMD3, SMAP1, CIBAR1, DPPA2, DLK1, COXFA4, PHF1, SBNO1, TLK1, HES1, FAM50B, NDUFB6, CALHM6, AP1S1, FST, DDX24, PSMD8, RBM46, SKIL, MFHAS1, SPCS1, TGS1, PPP4C, TSPAN13, TXNIP, NPB, SLX9, SNU13, RALBP1, PCBP4, ROMO1, FASTK, TCEA1, HDDC2, NOP10, RHOC, GAL, YAF2, TXNRD1, TADA3, THRAP3, KRT8, DAD1, CSNK2B, ASAP1, CFAP97, GUK1, HMGB3, HEBP2, PRELID1, ATP5ME, ANXA2, EPN1
Column: NIHMS1520903-supplement-3.xlsx-SSC-1A_DEG-Differentially_expressed_genes_in_the_SSC-1A_subset_relative_to_the_whole_adult_SSC-1_cluster
Caption: (Kossack et al., 2013) labeled cells in all 4 clusters (Figure S1B), as expected. **Table S2**

Genes (498): OBSL1, B3GALT6, AKAP8L, BTBD6, STRN4, TCHH, PDLIM4, RAC3, RPS6, AATF, LIN7B, NHERF2, POU3F1, DNAJA4, CCK, UBTD1, RBP1, HOXB7, CMAS, INSIG1, CRYGC, RFNG, DRC7, TECR, PRIM2, ELOVL4, RPL35A, PEDS1, DNAL4, MAGEA10, CXCL14, IDH2, PHGDH, RALY, CNOT3, VIM, HPF1, PLEKHH3, ZNF787, MAGEB2, SYCP1, PFDN5, PRSS50, FOXD1, RYR1, ZDHHC3, ALKBH5, H3-3A, RAD23A, SPINK5, PPP1R36, RNF126, MAPK3, HSF2, PELP1, PRPF19, AGAP3, CACNB3, KLC3, GNB2, ATG101, RAB38, PKNOX1, SPO11, WNT3, TSPAN33, C19orf84, CHMP2B, DPYSL2, MYH7, AGGF1, MROH6, NMU, LMCD1, PTOV1, MTSS1, ITLN1, PVALB, DENND6B, FBXW5, STK24, PARVB, SH3GLB2, METRNL, TEX12, SMCO4, CCDC110, HLA-DPA1, OPTN, RPL35, SYNGR3, PTRHD1, RNF138, DPYSL4, RPL24, RPL15, CCT2, PDIA4, RPS5, DLGAP3, ZBTB43, DTNBP1, DGAT2, KANSL1, DEGS2, RPL14, UBC, ANXA11, LMO4, EGFL7, DPPA5, HMGB2, VCAM1, PMAIP1, CCT7, UHMK1, AKT1S1, TMEM147, RPL32, DDX43, MUC12, PDCD7, ASPHD2, CTHRC1, MACROH2A2, RNF149, TNIP2, REEP2, PRKCSH, EMD, CD82, LANCL2, TERF2IP, NRG2, UTF1, LMNB2, KDELR1, CIB2, RPL37, SLC66A2, CNN1, RBM38, CHIC2, CIB1, STX18, TFDP2, CSRP2, BRD2, TESK1, RPL13, HOPX, SF3A2, TRAF7, KRTDAP, ATXN7L2, ERCC3, UROS, TSPAN12, SIGIRR, SESN2, PRR5, FAAP20, AHCY, ECHS1, SELENOM, TUSC1, PLPP2, HES5, NKAPL, ACTR8, TUBA1A, SCAMP2, ALDH3A1, PAGE5, LRRC42, FSD1, ASPSCR1, TOP1MT, STK32C, RBFOX2, RPL18, FAM222A, ROPN1L, DIS3, PRKAG2, MKNK2, DAB2IP, EGR4, RPL23A, RAB41, DUSP5, PPP1R3F, MIIP, SLC1A6, GAN, BBX, CELF4, RPLP2, LSR, C1orf115, ALG3, FXYD5, SMARCB1, POLR3D, PIGH, RPS2, RPS8, RPL38, RPS27, IFITM2, RPS21, UBE2N, CHPT1, ATP1B1, DMKN, WDR5, PLD6, CSNK1G3, RACK1, ZNF296, SAFB, RPL39, SCT, INKA1, STK31, RPL29, PMEPA1, BTF3, USP11, KCNMA1, RPL36, ASGR1, HEXA, JMY, MT3, FIP1L1, BNIP3L, SH2B2, CLTB, INPP5K, CD81, MAP2K2, FKBP8, CXADR, SCARB2, BFSP1, ADRM1, RPL34, HABP4, CCDC106, RBM25, STEAP1, GPX3, REEP6, OAZ1, HOXA7, AKR1A1, SUMO3, SLC25A22, PLPPR3, TESC, ERCC1, PSMF1, PPARG, SLC25A1, FOXP4, MACROD1, BRI3, PIWIL4, YPEL3, EPCAM, MRGBP, COTL1, SPI1, HACD4, SMARCD3, BAG6, RPN2, ANXA7, DHCR7, DUSP9, CHEK2, CPVL, RPRM, CHTF8, RPS16, PIAS4, KRT18, GPR137, RPL27, ST3GAL4, CHMP1A, MYG1, RNH1, NOTUM, LAMP1, EEIG1, COXFA4L3, THOC6, BCAP31, SHKBP1, TOLLIP, SDR16C5, MSRA, RABGGTA, MIF4GD, METTL5, NUDT14, RNASET2, CEP85L, THAP4, GGACT, CNMD, ECSIT, MAP3K4, SURF2, B2M, ACOT7, RPL8, PKN1, NT5C3B, SETD1A, BAIAP2, RPL19, NOP53, SRRT, ANKRD12, CDC34, EMC3, SLC41A3, MAPK8IP1, RPL39L, FUNDC2, CHN1, SFMBT1, HEY2, VCX3A, ARIH1, DES, CCDC112, MRPL37, SPATA24, EIF3L, HINT1, PIWIL2, RPL13A, RPS4X, GDE1, APBB1, SPHK1, SETD3, ESX1, MORC1, ELOF1, PRKCB, CCDC127, PSME3, DYRK4, DTD1, PLD3, RPL26, MAPKAPK2, TMEM39B, COPRS, PODXL2, FMR1, HMGA1, BBLN, NELFE, YBX1, EIF3M, DNAJC3, ACAP3, ZFTRAF1, BNIP3, RGS14, XPNPEP1, FAIM2, PPP2R1A, INCA1, RPL22L1, NRBP1, HLA-DPB1, ELAVL1, SAFB2, RCE1, ATP6V0D1, CRIP2, DDHD1, PPP1R14B, BCL7B, TWIST1, RSL24D1, SUPT5H, AZU1, ZFPM1, SERPINI1, AIG1, HENMT1, ENHO, BAG1, EXOSC9, ODC1, SPOCD1, DENND2C, ALKAL2, VAMP2, EEF2, TSPAN15, TCF3, SLC18A2, ANKRD37, KIF5B, KAT8, FAM89A, STAP2, CDC20, CHD5, CADM2, OBI1, CDH15, MAP2K7, HCFC1R1, SF3B2, RPL3, C18orf21, MFHAS1, HDGFL1, HYAL2, MSL3, RAMP1, RASGEF1A, OSER1, ZNF428, DCXR, PKM, GYG1, RPL37A, FNDC4, HLA-A, MED27, CENPV, DND1, CERS1, RAB32, B4GALT2, PLPPR5, NOC4L, GUK1, RPS12, CD47, CDK17, PAIP2, TXNRD2, TRIR, DEAF1, VCX3B, TSPAN4, UBA52, FAU, MYOM2, DCAF12, PALLD, CITED4, KCNH2, PHC2, POLRMT, RPS23, DLGAP4, MCRS1, RPL31, RBCK1, TMEM9B, AP1M2, HOMER3, RPS18, UAP1, PRR35, ISL1, CTSG, EIF1B, HOXC9, MXD4, GPI, BDH2, CAMK2B, SNAPC2, SSBP1, HDAC2, EEF1B2, EPAS1, SLC52A2, NTMT1, HCST, RRBP1, CLMN, PAK4, PGF
Column: NIHMS1520903-supplement-3.xlsx-SSC-1B_DEG-Differentially_expressed_genes_in_the_SSC-1B_subset_relative_to_the_whole_adult_SSC-1_cluster
Caption: (Kossack et al., 2013) labeled cells in all 4 clusters (Figure S1B), as expected. **Table S2**

Paper: PMC6402825 (part 1 of 3)
